Paper: PMC4298368
Gene lists read by software from the paper's tables and supplementary files (Rummagene). Names were converted to human gene symbols, whatever the organism studied; row order is not kept.

Column: aging-06-1094.nxml--Gene_Name
Caption: For mitochondrial gene expression analysis during iPSCs differentiation, six mitochondrial genes (i.e., UCP2, TFAM, NRF**1**)  Sequence of primers used for the qPCR detection of mitochondrial genesTFAMPrimer 1Primer 2NRF1UCP2TFB1POLGPOLRMTβ-ACTIN
Genes (6): GTF2H1, NRF1, POLG, POLRMT, TFAM, UCP2
